Paper: PMC3053040
Gene lists read by software from the paper's tables and supplementary files (Rummagene). Names were converted to human gene symbols, whatever the organism studied; row order is not kept.

Column: v1.xml-Table_2-Symbol
Genes (91): SEC23B SCGB3A1 NAMPT DPP6 MT3 PTCHD1 RRAS KCNMB1 MT1G NME1 SEMA3F REEP1 SORBS1 TNFRSF6B HP ACKR1 MPZL2 ADARB1 PNCK ACTN1 ARHGEF6 SERPINB3 NPTX2 GJB2 MT1X PDGFD EMP1 PITPNC1 IL17C HM13 MYH11 GMDS PGM5 CALD1 AHNAK MPPE1 SPOCK1 PDE5A SOX17 ID1 NETO2 ALPK2 STC1 SVIL RBPMS2 PLIN2 GRPEL1 APLN PRKCA FKBP1A TENT5B FLNC STEAP1 TSPAN18 SERPINB4 LRRC20 HMGA1 SLC7A4 RPL34 MYLK GSDME SCRN1 ACACB DES TMOD1 HSPD1 SCARA3 SBNO2 ANTXR1 DAAM1 ATP1A1 FBLN5 ATP2B4 CMSS1 KCNAB1 TRNP1 LIMS2 LMOD1 MT1A VCL ESPNL IMPA2 ANGPTL4 EXOG PLIN4 MT1M MYO16 CLIP3 HIF1A GPR4 AHNAK2

Column: v1.xml-Table_5-Gene_symbol
Genes (10): GPR4 CALD1 EXOG FLNC SORBS1 CNN1 MYLK SOD2 SLPI ATP1A1
